Paper: PMC2644676
Source: Rummagene, which extracts columns of genes from supplementary tables. Genes are given as human symbols even where the study used another organism, and not in the table's order.

Column: 1476-4598-8-4.nxml--Unnamed_0
Caption: To establish the role of BRG**1**  pRb pathway proteins in cell linesBRG1BRMpRbCDK6CDK4p16
Genes (5): CDK4 CDK6 RB1 SMARCA2 SMARCA4
